Source: Rummagene, which extracts columns of genes from supplementary tables. Genes are given as human symbols even where the study used another organism, and not in the table's order.

Genes (1543): A1BG A2M A2ML1 A4GALT A4GNT ABLIM3 ABO ACAA1 ACADM ACADSB ACADVL ACAN ACAP2 ACAT2 ACE ACOT13 ACP1 ACP5 ACP6 ACVRL1 ACYP2 ADA2 ADAM22 ADAM23 ADAMTS13 ADAMTS15 ADAMTS5 ADAMTSL1 ADAMTSL2 ADGRE2 ADGRF5 ADGRG1 ADH1A ADH1B ADH1C ADH5 ADH6 ADH7 ADI1 ADIPOQ ADSS1 AFM AGER AGRN AGRP AGT AHSG AIF1 AIF1L AK1 AKR1A1 AKR1B1 AKR1C3 AKR1C4 AKR7A2 AKR7A3 ALAD ALCAM ALDH1A1 ALDH2 ALDH3A1 ALDH3B1 ALDOB ALDOC ALKBH3 ALPG AMIGO2 AMY1A AMY2A AMY2B ANG ANGPT1 ANGPT2 ANGPTL1 ANGPTL3 ANGPTL4 ANKRD27 ANTXR2 ANXA1 ANXA11 ANXA2 ANXA4 ANXA5 ANXA7 AOC1 AOC2 AP1G2 AP2A2 APCS APLP2 APMAP APOA4 APOA5 APOB APOBEC3G APOC1 APOC3 APOE APOF APOH APOL1 APOL3 APOM APP ARB2A ARF4 ARFIP1 ARG1 ARHGAP25 ARHGAP45 ARHGEF25 ARL3 ARL4D ARRB1 ARSB ARSK ART3 ART4 ASAH2 ASF1A ASGR1 ASIP ASL ASPH ASPN ASRGL1 ATF6B ATP1B2 ATRN ATXN3 AZGP1 B3GALT6 B3GLCT B3GNT2 B3GNT8 B4GALT1 B4GALT2 B4GALT6 B4GALT7 BCAM BCAN BCAT2 BCHE BDH2 BDNF BET1L BGN BID BIN1 BLVRA BLVRB BMP10 BMP7 BMPER BOC BPHL BPI BPIFA2 BPIFB1 BPNT1 BPNT2 BRSK2 BST1 BTC BTD BTN3A3 BTNL8 BTNL9 C1QC C1QL1 C1QTNF3 C1QTNF5 C1QTNF9 C1R C1RL C1S C1orf198 C1orf56 C2 C3 C4BPA C5 C6 C7 C8G C9 CA1 CA10 CA11 CA13 CA3 CA6 CA8 CACNA2D3 CADM1 CADM3 CALCB CAMP CAPG CAPN2 CASP3 CASS4 CAT CBL CBLN1 CBLN4 CBR1 CBR3 CCDC126 CCDC134 CCDC80 CCL11 CCL14 CCL15 CCL16 CCL17 CCL18 CCL21 CCL22 CCL23 CCL25 CCL28 CCL3 CCL3L1 CCL4L1 CCL5 CCL7 CCL8 CCM2 CCN4 CCN5 CCNH CCS CCT5 CD109 CD14 CD160 CD177 CD200 CD200R1 CD209 CD244 CD248 CD274 CD300A CD300C CD33 CD36 CD4 CD46 CD48 CD55 CD58 CD59 CD5L CD68 CD7 CD72 CD8A CDCP1 CDH17 CDH5 CDHR5 CDKN1B CDNF CDON CEACAM8 CEL CELA2A CETN3 CFB CFD CFH CFHR1 CFHR2 CFHR3 CFHR4 CFHR5 CFI CFL2 CHAD CHGA CHGB CHI3L1 CHI3L2 CHIT1 CHKB CHL1 CHRDL2 CHST11 CHST12 CHST15 CHST4 CHST9 CILP2 CINP CLEC11A CLEC12A CLEC1B CLEC3B CLEC4C CLIC5 CLINT1 CLMP CLN5 CLPS CLSTN1 CLSTN2 CMBL CMPK1 CNDP1 CNN1 CNP CNPY3 CNRIP1 CNTFR CNTN1 CNTN2 CNTN4 CNTN5 CNTNAP2 COCH COL10A1 COL11A2 COL15A1 COL18A1 COL1A1 COL2A1 COL3A1 COL6A1 COL6A2 COL6A3 COL9A1 COLEC11 COLEC12 COLGALT1 COMP CP CPA4 CPB1 CPB2 CPLX1 CPLX2 CPM CPN2 CPNE1 CPOX CPQ CPXM1 CPZ CR1 CR2 CRABP2 CRADD CRAT CREB3L4 CREG1 CRELD1 CRHBP CRIPTO CRISP2 CRISPLD2 CRKL CRLF1 CRNN CROT CRP CRTAC1 CRTAM CRYBB1 CRYGD CRYZ CSF1R CSF2RB CSGALNACT2 CSNK2B CSRP1 CST1 CST2 CST3 CST4 CST5 CST6 CST7 CTRB1 CTRB2 CTSB CTSD CTSF CTSH CTSO CTSS CTSV CTSZ CX3CL1 CXCL1 CXCL10 CXCL11 CXCL12 CXCL16 CXCL5 CXCL6 CYB5A CYB5R2 CYRIB CYTL1 DAPK2 DARS1 DARS2 DBI DBNL DCLK1 DCTD DCTPP1 DCXR DDOST DDT DDX19A DDX19B DECR1 DECR2 DEFA5 DEFB1 DEFB104A DEFB4A DHX58 DKK1 DKK3 DKKL1 DLK1 DLK2 DLL1 DLL4 DNAJB1 DNAJB11 DNAJB12 DNAJB14 DNAJB4 DNAJB6 DNAJC17 DNER DNPH1 DPEP1 DPEP2 DPP7 DPT DPY30 DSC2 DSCAM DSG2 DTD1 DTD2 DTX3L DTYMK DUT DYNLL2 EBI3 ECH1 ECHS1 ECI1 ECI2 ECM1 EDA EDAR EDIL3 EFEMP1 EFNA3 EFNA5 EFNB2 EGF EGFL6 EGFLAM EGFR EGLN1 EIF1AD ELANE ELMO1 EMILIN3 ENDOU ENG ENGASE ENO1 ENO3 ENPEP ENPP2 ENPP5 ENPP6 ENPP7 ENTPD5 ENTPD6 EPB41 EPHA1 EPHA10 EPHA2 EPHA4 EPHA5 EPHB1 EPHB2 EPHB4 EPO ERAP1 ERAP2 ERBB3 ERO1B ESAM ESD ESM1 ESS2 ETFA EVA1C EVL F10 F11 F13B F2 F5 F7 FABP1 FABP4 FAH FAIM FAM151A FAM171A1 FAM171B FAM177A1 FAM20A FAM20B FAM234B FAM3B FAM3D FAP FAS FASN FBLN1 FBLN5 FBP1 FBP2 FCER2 FCGR2A FCGR2B FCGR3A FCGR3B FCMR FCN1 FCN2 FCN3 FCRL1 FCRL3 FCRL4 FCRL6 FCRLB FER FETUB FGF23 FGFBP1 FGFBP3 FGFR1 FGFR3 FGG FGL1 FGR FH FHIT FIS1 FJX1 FKBP1B FKBP2 FKBP4 FKBP7 FLII FLRT2 FLRT3 FLT4 FMOD FN1 FOLR2 FOLR3 FOXO3 FRZB FSTL1 FSTL4 FTCD FTL FUT3 FUT5 FUT8 GAA GABARAPL2 GALNT13 GALNT16 GALP GAPDHS GAS1 GAS6 GATM GC GCA GCKR GCLM GDF15 GFER GFRA1 GFRA2 GFRAL GGH GGPS1 GHR GHRL GKN2 GLB1 GLCE GLIPR2 GLO1 GLRX GLRX2 GLRX3 GLTPD2 GM2A GMPR GMPR2 GNLY GNMT GNPDA1 GNPTG GOLM1 GOLM2 GP1BA GP6 GPC1 GPC5 GPCPD1 GPD1 GPNMB GPX7 GRAMD1C GRAP2 GREM1 GREM2 GRHPR GRN GSN GSR GSS GSTA1 GSTM1 GSTM3 GSTM4 GSTO1 GSTP1 GSTT1 GSTT2B GSTZ1 GUK1 GXYLT1 GZMA GZMB GZMK GZMM H6PD HADH HAGH HAMP HAPLN1 HAPLN4 HAVCR1 HAVCR2 HBZ HDGF HDGFL3 HDHD2 HDHD3 HEBP1 HEXB HEXIM1 HEXIM2 HGD HGFAC HHIP HIBCH HJV HK2 HLA-DQA2 HMG20B HMOX1 HNRNPAB HOMER2 HP HPCAL1 HPGDS HRG HS6ST1 HS6ST3 HSD17B14 HSP90B1 HSPA13 HSPA1A HSPA1B HSPA1L HSPB1 HSPG2 HTATIP2 HTN3 HTRA1 HYAL1 IBSP ICAM1 ICAM4 ICAM5 ICOSLG IDH1 IDI1 IDI2 IDUA IFI16 IFIT3 IFNAR1 IFNGR1 IFNLR1 IGDCC4 IGF1R IGF2R IGFALS IGFBP1 IGFBP2 IGFBP3 IGFBP4 IGFBP5 IGFBP7 IGFLR1 IGLL1 IGLON5 IGSF3 IGSF8 IL10RB IL12B IL12RB1 IL13RA1 IL15RA IL16 IL17B IL17RA IL17RD IL18R1 IL18RAP IL1R1 IL1R2 IL1RAP IL1RN IL20RA IL22 IL22RA2 IL27RA IL2RA IL2RB IL33R IL36R IL5RA IL6R IL6ST INHBB INHBC INPP5B INSL5 INSR IRAG1 IRF3 ISG15 ISLR2 ISOC1 ITGA2 ITIH1 ITIH2 ITIH3 ITIH4 ITIH5 ITLN1 ITPA ITPKA IVD JAG1 JUND KCNAB2 KDR KIAA1549L KIR2DL2 KIR2DL3 KIR2DL4 KIR2DS2 KIRREL2 KL KLB KLC1 KLK10 KLK11 KLK12 KLK13 KLK14 KLK3 KLK7 KLK8 KLKB1 KLRB1 KNG1 KPNA6 KREMEN1 KRT1 KRT20 KRT5 KYAT3 KYNU LAG3 LAMC2 LANCL1 LAP3 LARGE1 LAYN LBP LCN1 LCN2 LCP1 LCT LDHA LDHB LDLRAP1 LEAP2 LECT2 LEFTY2 LEPR LGALS2 LGALS3 LGALS3BP LGALS4 LGALS9 LGALSL LGMN LGR4 LHB LIFR LILRA2 LILRA3 LILRA4 LILRA5 LILRA6 LILRB1 LILRB2 LILRB3 LILRB5 LINGO1 LIPN LMAN2 LMAN2L LOXL3 LPO LRIG1 LRIG3 LRP10 LRP11 LRP12 LRP4 LRP8 LRPAP1 LRRC15 LRRC32 LRRC4B LRRTM4 LSAMP LTBP4 LTF LUM LY75 LY9 LYPD3 LYPLAL1 LYVE1 LYZ LZIC MAGI2 MAN1A2 MAN1C1 MAN2B2 MANBA MANEA MANF MANSC1 MANSC4 MAPK12 MAPK13 MAPK3 MAPK8 MAPK9 MAPKAPK2 MAPRE1 MAPRE2 MASP1 MATN2 MATN3 MATN4 MAX MBL2 MCEE MCEMP1 MCF2L MDGA1 MDGA2 MDK MET METAP1 METTL24 MFAP2 MFAP4 MFGE8 MGAT1 MGAT2 MGAT4B MGP MIA MICA MICB MIF MINPP1 MLN MMAB MMP1 MMP10 MMP12 MMP13 MMP19 MMP7 MMP8 MMP9 MPG MPO MPPED2 MRC1 MRC2 MRE11 MSMB MSMP MSR1 MST1 MTHFD2 MTHFS MTHFSD MTRF1L MUC16 MVD MX1 MXRA7 MXRA8 MYBPC1 MYOC MYOM2 MYORG MYZAP NAAA NADK NAGK NAGLU NAGPA NANS NAPG NAXE NBL1 NCAM1 NCAM2 NCAN NCF1 NCR1 NCR3 NDE1 NDRG3 NDST1 NECTIN4 NEK7 NELL1 NEO1 NETO1 NFASC NHEJ1 NID1 NID2 NIT2 NLGN1 NLGN2 NMB NME2 NME4 NMRAL1 NMRK1 NMT2 NNMT NOG NOTCH1 NPDC1 NPL NPNT NPPA NPPB NPTX1 NPTX2 NPTXR NPW NQO1 NQO2 NRCAM NRP1 NRP2 NSF NT5C2 NT5C3A NT5C3B NT5DC3 NT5E NT5M NTF3 NTM NTN1 NTN4 NTNG1 NTRK2 NTRK3 NUCB1 NUDCD3 NUDT1 NUDT12 NUDT2 NUDT5 OAF OBP2B OGN OLA1 OLFM1 OLFM2 OLFML3 OMG OSMR OXT P4HB PAICS PAM PARK7 PATE4 PCBD1 PCDH10 PCDH9 PCNP PCOLCE PCOLCE2 PCSK1 PCSK2 PCSK7 PCSK9 PCYOX1 PDCD1LG2 PDCD5 PDCD6 PDCD6IP PDE4A PDE5A PDGFA PDGFD PDGFRA PDGFRB PDGFRL PDIA5 PDLIM1 PDLIM4 PDXK PEAR1 PEBP1 PECR PENK PF4 PF4V1 PFKM PGLYRP1 PGLYRP2 PGLYRP3 PGM1 PGM2 PGP PHEX PHPT1 PI3 PIANP PIGR PILRA PIP PIR PKDCC PKLR PKP2 PLA2G12B PLA2G2A PLA2G7 PLA2R1 PLAAT2 PLAT PLAU PLAUR PLCG1 PLCG2 PLD3 PLEK PLEKHA1 PLEKHA7 PLG PLOD2 PLOD3 PLTP PLXNA1 PLXNA4 PLXNB2 PLXNC1 PLXND1 PMM2 PMVK PNKP PNLIPRP1 PNLIPRP2 PNP POFUT1 POFUT3 POGLUT3 POLI POLM POMGNT2 POR POSTN PPA1 PPA2 PPCS PPIC PPID PPIE PPIL1 PPP1R14A PPP1R1A PPT1 PRCP PRDX1 PREP PRG2 PRKCA PRKCSH PROC PROK2 PROS1 PRSS2 PRSS22 PRSS27 PRSS3 PRSS57 PRSS8 PRTN3 PRXL2A PSAP PSAPL1 PSAT1 PSG3 PSG4 PSG5 PSG7 PSG9 PSMB1 PSMB4 PSMD9 PSME1 PSME2 PTEN PTGDS PTGES2 PTGFRN PTGR1 PTGR3 PTHLH PTK7 PTN PTP4A2 PTPN7 PTPN9 PTPRS PTPRU PXDN PYGL PZP QDPR QPCT QPCTL QSOX2 RAB1A RAB21 RAB22A RAB31 RAB6B RAD1 RAD23B RALB RARRES1 RARRES2 RBP1 RBP4 RBP5 RBP7 RCAN1 RECQL REG1A REG1B REG3A REG3G REG4 RELT REN RET RETN RFESD RFK RGMA RGMB RGS18 RIDA RIGI RIPK2 RMDN1 RNASE1 RNASE2 RNASE3 RNASE4 RNASE6 RNASET2 RNPEP ROBO1 ROR1 ROR2 RPE RPIA RPS6KA1 RRM1 RRM2B RSPO1 RSPO3 RSPO4 RTN4IP1 RTN4R RTP4 S100A12 S100A14 S100A16 S100A2 S100A4 S100A6 SAA1 SAA2 SAA4 SAR1A SARS2 SAT2 SBDS SCARA5 SCARF1 SCARF2 SCG3 SCGB3A1 SCO2 SCT SCUBE1 SCUBE3 SDF2 SDF2L1 SDSL SECTM1 SELE SELENOW SELL SELP SELPLG SEMA3C SEMA3E SEMA3G SEMA4A SEMA4D SEMA5A SEMA6A SEMA6B SEPSECS SERPINA1 SERPINA10 SERPINA11 SERPINA12 SERPINA3 SERPINA4 SERPINA5 SERPINA7 SERPINA9 SERPINB1 SERPINB13 SERPINB4 SERPINB5 SERPINB8 SERPINC1 SERPINE2 SERPINF1 SERPINF2 SERPING1 SERPINH1 SEZ6L SF3B4 SFRP1 SFRP4 SFTPB SFTPD SGK3 SH2D1A SH3BGRL2 SH3BGRL3 SH3BP2 SH3GLB2 SHANK3 SHBG SHH SHMT1 SIAE SIGLEC1 SIGLEC12 SIGLEC14 SIGLEC5 SIGLEC6 SIGLEC7 SIGLEC9 SIRPA SIRPB1 SIRPG SLAMF6 SLAMF7 SLITRK1 SLITRK3 SLITRK4 SLITRK5 SLITRK6 SLPI SMAD1 SMAP1 SMOC1 SMOC2 SMPD1 SMPDL3A SNAP29 SNPH SNUPN SNX1 SNX8 SOD3 SORCS1 SORD SPARCL1 SPATA20 SPHK1 SPHK2 SPINK1 SPINK2 SPINK4 SPINK6 SPINK7 SPINT1 SPINT2 SPINT3 SPOCK2 SPOCK3 SPON1 SPON2 SPP1 SRA1 SRGN SRI SRL ST3GAL1 ST3GAL6 ST6GALNAC6 ST8SIA6 STAMBPL1 STARD5 STAT3 STAT6 STIM1 STUB1 STX7 STX8 SULT1A3 SUMO3 SVEP1 SWAP70 SYK SYT11 SYTL4 TAC1 TAFA5 TAGLN TAGLN2 TALDO1 TAPBP TAPBPL TAX1BP3 TBCB TBCE TCEA2 TCL1A TCN1 TCN2 TEC TEK TEPSIN TES TESC TF TFF1 TFF2 TFF3 TFPI TFPI2 TGFBI TGFBR3 TGM3 TGM4 THBS2 THBS3 THBS4 THG1L THPO THSD1 THYN1 TIE1 TIGIT TIMD4 TIMP1 TIMP2 TIMP3 TIMP4 TINAGL1 TIRAP TLE5 TLL1 TLR1 TLR2 TLR3 TMEM106A TMEM132A TMEM132B TMEM132C TMEM132D TMEM190 TMEM9 TNC TNFAIP3 TNFAIP6 TNFAIP8 TNFRSF11B TNFRSF17 TNFRSF19 TNFRSF1A TNFRSF1B TNFRSF21 TNFSF12 TNFSF13B TNFSF14 TNFSF15 TNFSF8 TNR TNXB TP53I3 TPI1 TPM4 TPP1 TPSAB1 TPSB2 TPST1 TPST2 TREM1 TREM2 TREML2 TRIL TRIM3 TRIP10 TSG101 TSSC4 TTL TWSG1 TXNDC15 TXNDC5 TXNL4B TYRO3 UAP1 UBASH3B UBE2F UBLCP1 UBXN2B UCMA UGDH UGT1A6 ULK3 UNC45A UNC5B UNC5C UNC5D UPP1 UROD UROS USP15 USP8 UST UXS1 VARS1 VASN VAV1 VEGFA VEGFC VEGFD VIM VIT VNN2 VOPP1 VPS26A VSIR VTA1 VTI1B VTN VWA1 VWA2 VWC2 VWF WARS1 WFDC1 WFDC2 WFDC5 WFIKKN1 WFIKKN2 WIF1 XCL2 XRCC4 XXYLT1 YWHAB ZG16 ZG16B ZYX
Column: Table1.xlsx-Table_S2-Unnamed_20

Genes (1747): A1BG AAMDC AARSD1 ABHD14B ABL1 ABO ACAA1 ACADM ACADSB ACAN ACE ACHE ACOT13 ACOX1 ACP1 ACP5 ACRBP ACRV1 ACTA2 ACVRL1 ACY3 ACYP1 ADA ADA2 ADAM12 ADAM22 ADAM23 ADAM8 ADAM9 ADAMTS1 ADAMTS13 ADAMTS15 ADAMTS16 ADAMTS4 ADAMTS8 ADAMTSL2 ADD1 ADGRB3 ADGRD1 ADGRE1 ADGRE2 ADGRG1 ADH1B ADH4 ADIPOQ ADM AFAP1 AFP AGER AGR2 AGRN AGT AGXT AHCY AHNAK2 AHSG AIF1 AK1 AK2 AKR1B1 AKR7L AKT3 ALCAM ALDH1A1 ALDH3A1 ALDH5A1 ALPP AMBP AMIGO2 AMOTL2 AMPD3 AMY2A AMY2B ANG ANGPT1 ANGPT2 ANGPTL1 ANGPTL2 ANGPTL4 ANGPTL7 ANKMY2 ANKRD54 ANPEP ANXA1 ANXA10 ANXA2 ANXA3 ANXA5 AOC1 AOC3 AP1G2 AP3B1 APBB1IP APCS APEX1 APOA1 APOA2 APOA4 APOBR APOC1 APOD APOE APOF APOH APOL1 APOM APP ARB2A AREG ARFIP1 ARG1 ARHGAP25 ARHGAP45 ARHGEF10 ARHGEF5 ARL2BP ARSA ARSB ART5 ASAH1 ASAH2 ASGR1 ASGR2 ASRGL1 ATG4A ATOX1 ATP5IF1 ATP6V1G2 ATRAID ATRN ATXN10 ATXN3 AXIN1 AXL B3GNT7 B4GALT1 B4GAT1 BACC1 BACH1 BAG3 BAIAP2 BAMBI BANK1 BCAM BCAN BCAT1 BCHE BDNF BID BIRC2 BLMH BLNK BLVRB BMP10 BMP6 BMPER BOC BOLA1 BPIFA2 BPIFB1 BPIFB2 BRSK2 BSG BST1 BST2 BTC BTD BTN1A1 BTN2A1 BTN3A2 C1QA C1QL2 C1QTNF1 C1QTNF5 C1QTNF9 C1R C1RL C1S C1orf116 C2CD2L C2orf69 C3 C4BPB C5 C6orf58 C7 C8B C9 CA1 CA12 CA13 CA14 CA2 CA3 CA4 CA5A CA6 CACNB3 CACYBP CALB1 CALCB CALCOCO1 CALCOCO2 CAMKK1 CANT1 CAPG CAPS CARHSP1 CASP1 CASP10 CASP7 CASP8 CAT CBLIF CBLN4 CBS CC2D1A CCDC134 CCDC50 CCDC80 CCER2 CCL11 CCL13 CCL14 CCL16 CCL17 CCL18 CCL19 CCL2 CCL20 CCL21 CCL22 CCL23 CCL24 CCL25 CCL26 CCL27 CCL3 CCL4 CCL5 CCL7 CCL8 CCN1 CCN2 CCN3 CCN4 CCN5 CCS CD101 CD109 CD14 CD163 CD164 CD164L2 CD177 CD1C CD2 CD200 CD200R1 CD207 CD209 CD22 CD226 CD244 CD248 CD27 CD274 CD276 CD2AP CD300A CD300C CD300E CD300LF CD302 CD33 CD34 CD36 CD38 CD4 CD40 CD46 CD48 CD5 CD55 CD58 CD59 CD5L CD6 CD69 CD7 CD70 CD72 CD74 CD79B CD80 CD83 CD84 CD8A CDA CDC27 CDCP1 CDH1 CDH15 CDH17 CDH2 CDH23 CDH3 CDH5 CDH6 CDHR1 CDHR2 CDHR5 CDKN1A CDNF CDSN CEACAM1 CEACAM16 CEACAM19 CEACAM20 CEACAM21 CEACAM5 CEACAM6 CEACAM8 CEBPB CELA2A CELA3A CELSR2 CEMIP2 CENPF CEP112 CEP152 CEP170 CEP20 CEP43 CEP85 CES1 CES2 CES3 CETN3 CFB CFD CFH CFHR2 CFHR4 CFHR5 CFI CGA CGREF1 CHAC2 CHAD CHCHD10 CHCHD6 CHGA CHGB CHI3L1 CHIT1 CHL1 CHLSN CHMP1A CHMP6 CHRDL1 CHRDL2 CIAPIN1 CILP CIT CKAP4 CLEC10A CLEC11A CLEC12A CLEC14A CLEC1A CLEC1B CLEC3B CLEC4A CLEC4C CLEC4D CLEC4G CLEC4M CLEC5A CLEC6A CLEC7A CLGN CLIC5 CLIP2 CLMP CLPS CLSTN2 CLSTN3 CLUL1 CMC1 CNDP1 CNPY4 CNTN1 CNTN2 CNTN3 CNTN4 CNTN5 CNTNAP2 COCH COL15A1 COL18A1 COL24A1 COL28A1 COL4A1 COL5A1 COLEC12 COMMD1 COMP COMT COQ7 CPA1 CPA4 CPB1 CPB2 CPE CPM CPOX CPQ CPTP CPVL CPXM1 CPXM2 CR1 CR2 CRACR2A CRADD CREG1 CRELD1 CRELD2 CRH CRHBP CRIM1 CRIP2 CRIPTO CRISP2 CRISP3 CRNN CRTAC1 CRTAM CRYBB1 CRYBB2 CRYGD CRYM CRYZL1 CSF1 CSF1R CSF2 CSF2RB CSF3 CSF3R CSPG4 CST1 CST3 CST5 CST7 CTBS CTHRC1 CTRB1 CTRC CTRL CTSB CTSC CTSD CTSE CTSF CTSL CTSO CTSV CWC15 CXADR CXCL1 CXCL10 CXCL11 CXCL12 CXCL13 CXCL14 CXCL16 CXCL17 CXCL5 CXCL6 CXCL8 CXCL9 CYB5R2 CYTL1 DAG1 DAPK2 DARS1 DBH DBI DBN1 DBNL DCBLD2 DCC DCN DCTD DCTPP1 DCXR DDAH1 DDC DDI2 DDR1 DDT DECR1 DGCR6 DHRS4L2 DKK1 DKK3 DKK4 DKKL1 DLK1 DLL1 DMP1 DNAJA4 DNAJB1 DNAJB14 DNAJB6 DNAJC21 DNAJC6 DNER DNM1 DNMBP DNPEP DNPH1 DOC2B DOK2 DPEP1 DPEP2 DPP10 DPP4 DPP6 DPT DPY30 DRAXIN DRC8 DSC2 DSCAM DSG2 DSG3 DSG4 DTD1 DTYMK DUSP29 DXO EBAG9 ECE1 ECHDC3 ECHS1 ECI2 ECM1 EDAR EDDM3B EDIL3 EDN1 EFEMP1 EFHD1 EFNA1 EFNA4 EGFLAM EGFR EGLN1 EHBP1 EHD3 EIF2AK2 EIF2AK3 EIF5 ELAC1 ELN ELOA ENDOU ENG ENO1 ENO3 ENOX2 ENPEP ENPP2 ENPP5 ENPP6 ENPP7 ENSA ENTPD5 ENTPD6 EPGN EPHA1 EPHA2 EPHA4 EPHB4 EPO EPPK1 EPS8L2 ERBB2 ERBB3 ERBB4 EREG ERI1 ERMAP ERN1 ERP44 ESAM ESM1 ESYT2 EVI5 EXTL1 F10 F11 F11R F12 F13B F2R F7 FABP1 FABP2 FABP3 FABP4 FABP5 FABP6 FABP9 FADD FAM13A FAM171B FAM20A FAM3B FAM3C FAM3D FAP FARSA FAS FASLG FBLN2 FBN2 FBP1 FCAMR FCAR FCER1A FCER2 FCGR2A FCGR2B FCGR3B FCN1 FCN2 FCRL1 FCRL2 FCRL3 FCRL6 FCRLB FDX1 FES FETUB FGA FGF2 FGF23 FGF5 FGFBP1 FGFBP2 FGFR2 FGFR4 FGL1 FGR FHIT FIS1 FKBP1B FKBP4 FKBP5 FLRT2 FLT3 FLT4 FN1 FNDC1 FNTA FOLH1 FOLR2 FOXJ3 FOXO1 FRZB FSHB FST FSTL1 FSTL3 FUCA1 FUOM FURIN FUT1 FUT8 FXN FXYD5 GAL GALNT10 GALNT2 GALNT3 GALNT5 GALNT7 GART GAS6 GATD3 GBP1 GBP2 GBP4 GC GCHFR GCNT1 GDF15 GDNF GFAP GFRA1 GFRA2 GFRAL GGACT GGCT GGH GGT1 GGT5 GHR GHRL GIMAP7 GIP GIPC2 GIPC3 GIT1 GLB1 GLO1 GLRX GLRX5 GLT8D2 GM2A GMFG GMPR GNAS GNLY GNPDA1 GOLGA3 GP2 GP5 GP6 GPA33 GPC1 GPC5 GPD1 GPIHBP1 GPNMB GPR15LG GPR37 GPRC5C GRAP2 GRHPR GRIK2 GRK5 GRN GRP GRPEL1 GSN GSR GSTA1 GSTA3 GSTM4 GSTP1 GSTT2B GUCA2A GYS1 GZMA GZMB GZMH HADH HAGH HAVCR1 HAVCR2 HBEGF HBQ1 HCLS1 HDDC2 HDGF HDGFL2 HEBP1 HEG1 HEPACAM2 HEXIM1 HGF HGFAC HIP1R HJV HLA-DRA HLA-E HMBS HMCN2 HMOX1 HMOX2 HNMT HPCAL1 HPGDS HRC HRG HS1BP3 HS3ST3B1 HS6ST1 HS6ST2 HSBP1 HSD17B14 HSDL2 HSPA1A HSPA2 HSPB1 HSPG2 HYOU1 ICAM2 ICAM3 ICAM4 ICAM5 IDI2 IDUA IFI30 IFIT3 IFNAR1 IFNGR1 IFNGR2 IFNL1 IFNLR1 IGDCC4 IGF2R IGFBP2 IGFBP3 IGFBP4 IGFBP6 IGFBP7 IGFBPL1 IGHMBP2 IGSF21 IGSF3 IGSF8 IGSF9 IL10 IL10RA IL10RB IL12B IL12RB1 IL13RA1 IL15RA IL16 IL17C IL17D IL17RA IL17RB IL18 IL18BP IL18R1 IL19 IL1R1 IL1R2 IL1RAP IL1RN IL20RA IL22RA1 IL2RA IL31RA IL32 IL33R IL34 IL36A IL36G IL36R IL4R IL5RA IL6R IL6ST IL7R IMMT IMPA1 ING1 INHBB INPP5D INSL3 INSL4 INSL5 INSR IPCEF1 IQGAP2 IRAK4 ISLR2 ISM1 IST1 ITGA11 ITGA2 ITGA5 ITGA6 ITGAL ITGAV ITGB2 ITGB5 ITGB6 ITGB7 ITGBL1 ITIH1 ITIH3 ITIH4 ITIH5 ITM2A ITPA ITPR1 JAM3 JPT2 KAZALD1 KCTD5 KDR KHK KIAA0319 KIF1C KIFBP KIR2DL2 KIR2DL3 KIR2DS4 KIR3DL1 KIR3DL2 KIRREL2 KIT KITLG KLB KLK1 KLK10 KLK11 KLK12 KLK13 KLK14 KLK15 KLK3 KLK4 KLK6 KLK7 KLK8 KLKB1 KLRD1 KLRF1 KLRK1 KRT18 KRT19 KRT5 KYAT1 KYNU LACRT LACTB2 LAG3 LAIR1 LAIR2 LAMA4 LAMB1 LAMP2 LAMP3 LAP3 LAT LATS1 LAYN LBP LCAT LCN15 LCP1 LDLR LECT2 LEFTY2 LEP LEPR LGALS1 LGALS3 LGALS3BP LGALS4 LGALS8 LGALS9 LGMN LHB LHPP LIF LIFR LILRA2 LILRA3 LILRA5 LILRA6 LILRB1 LILRB2 LILRB4 LILRB5 LONP1 LPA LPCAT2 LPL LPO LRCH4 LRG1 LRIG1 LRIG3 LRP1 LRPAP1 LRRC37A2 LRRC38 LRRFIP1 LRRN1 LRTM2 LSP1 LTA LTA4H LTB LTBP2 LTBP3 LUZP2 LXN LY6D LY75 LY9 LY96 LYPD3 LYPD8 LYSMD3 LYVE1 LYZL2 LZTFL1 M6PR MAMDC2 MAN1A2 MAN2B2 MANF MANSC4 MAP2 MAP4K5 MAPK13 MAPK9 MAPKAPK2 MARCO MASP1 MATN3 MAVS MAX MBL2 MCAM MCEE MCEMP1 MCFD2 MDGA1 MDH1 MECR MEGF10 MEGF11 MEGF9 MELTF MEP1A MEP1B MEPE MERTK MET METAP1D METAP2 MFAP4 MFGE8 MGMT MIA MIF MILR1 MINDY1 MINK1 MITD1 MLN MMP1 MMP10 MMP12 MMP3 MMP7 MMP8 MMP9 MMUT MNDA MOCS2 MPHOSPH8 MPI MPO MRI1 MSLN MSMB MSR1 MSRA MST1 MTHFSD MTIF3 MTSS1 MTUS1 MUC13 MUC16 MUC2 MXRA8 MYBPC2 MYDGF MYO9B MYOC MYOM2 NAA80 NAAA NADK NAGA NAGK NAGPA NAP1L4 NAPRT NBL1 NBN NCAM1 NCAM2 NCAN NCF2 NCR1 NCR3LG1 NCS1 NECTIN2 NECTIN4 NELL1 NEO1 NEXN NFATC1 NFKB1 NFKBIE NFU1 NHERF1 NHERF2 NHLRC3 NID1 NID2 NINJ1 NIT1 NIT2 NMI NMNAT1 NOMO1 NOS1 NOS3 NOTCH1 NOTCH2 NPC2 NPHS1 NPL NPPB NPPC NPTX1 NPTX2 NPTXR NPY NRP1 NRTN NSFL1C NT5C NT5C3A NT5E NTF3 NTRK2 NTRK3 NUB1 NUCB2 NUDT15 NUDT16 NUDT2 NUDT5 NUMB NXPH3 OBP2B OCLN ODAM OGA OGFR OGN OLFM4 OMG OMP OPLAH OPTC ORM1 OSCAR OSMR OSTN OTOA OTUD7B OXCT1 OXT P4HB PACS2 PADI2 PADI4 PAEP PAG1 PALM PALM2AKAP2 PAM PAMR1 PAPPA PARD3 PARK7 PARP1 PBK PBLD PBXIP1 PCBD1 PCBP2 PCDH1 PCDH12 PCDH17 PCDH7 PCDHB15 PCOLCE PCSK7 PCSK9 PDCD1LG2 PDCD5 PDCD6 PDE5A PDGFA PDGFC PDGFRA PDGFRB PDIA4 PDIA5 PDZD2 PDZK1 PEAR1 PEBP1 PECAM1 PECR PENK PEPD PER3 PF4 PFKFB2 PGA4 PGD PGLYRP1 PGLYRP2 PGLYRP4 PHACTR2 PHLDB1 PHYKPL PI16 PI3 PIBF1 PIGR PIK3AP1 PIK3IP1 PILRA PILRB PINLYP PKD2 PKLR PKN3 PLA2G10 PLA2G15 PLA2G1B PLA2G2A PLA2G4A PLAT PLAU PLB1 PLCB2 PLEKHO1 PLG PLIN3 PLSCR3 PLTP PLXDC1 PLXDC2 PLXNA4 PLXNB2 PM20D1 PMM2 PMS1 PMVK PNLIPRP2 PODXL POF1B POMC PON1 PON2 PON3 POSTN PPBP PPCDC PPIE PPL PPM1F PPME1 PPP1R14A PPP1R14D PPP2R5A PRAP1 PRCP PRDX1 PRDX5 PRDX6 PRG2 PRKAR2A PRKG1 PRND PROC PROCR PROK1 PROS1 PRR4 PRRT3 PRSS2 PRSS22 PRSS27 PRSS53 PRSS8 PRTFDC1 PRTG PRTN3 PSAP PSAPL1 PSCA PSG1 PSMD5 PSMD9 PSME1 PSME2 PSMG3 PSMG4 PSRC1 PSTPIP2 PTGES2 PTGR1 PTH1R PTN PTPRB PTPRC PTPRF PTPRH PTPRK PTPRM PTPRN2 PTPRR PTPRS PVALB PVR PXDNL PXN PYDC1 PYY PZP QPCT QSOX1 RAB11FIP3 RAB2B RAB6A RABEPK RABGAP1L RAD23B RALB RANBP1 RARRES1 RARRES2 RASSF2 RBKS RBM17 RBP1 RBP2 RBP5 RBP7 RBPMS2 RECK REEP4 REG1A REG1B REG3A REG4 RELT REN RET RETN RGMA RGMB RHOC RIDA RIGI RILPL2 RLN2 RNASE1 RNASE10 RNASE3 RNASE4 RNASE6 RNASEH2A RNASET2 RNF149 RNF43 ROBO1 ROBO2 ROBO4 ROR1 RPA2 RPE RPL14 RRM2 RRM2B RSPO1 RSPO3 RTBDN RTN4IP1 RTN4R S100A11 S100A12 S100A13 S100A14 S100A16 S100A4 SAA4 SAMD9L SAT2 SAXO6 SCAMP3 SCARA5 SCARB2 SCARF1 SCARF2 SCG3 SCGB1A1 SCGB3A1 SCGB3A2 SCGN SCLY SCP2 SCPEP1 SCRN1 SCT SDC1 SDC4 SDCCAG8 SDHB SDK2 SEC31A SEL1L SELE SELENOP SELL SELP SEMA3F SEMA4D SEMA6C SEPTIN8 SEPTIN9 SERPINA1 SERPINA11 SERPINA12 SERPINA3 SERPINA4 SERPINA5 SERPINA7 SERPINA9 SERPINB1 SERPINB5 SERPINB6 SERPINB8 SERPINB9 SERPINC1 SERPINE1 SERPINE2 SERPINF1 SERPINF2 SERPING1 SERPINH1 SERPINI1 SERPINI2 SESTD1 SETMAR SEZ6 SEZ6L SEZ6L2 SF3B4 SFRP1 SFRP4 SFTPA1 SFTPA2 SFTPD SGSH SH2B3 SH2D1A SH3BP1 SH3GLB2 SHBG SHH SHISA5 SHMT1 SHPK SIAE SIGLEC10 SIGLEC6 SIGLEC7 SIGLEC8 SIGLEC9 SIL1 SIRPA SIRPB1 SIRT2 SKAP1 SLA2 SLAMF1 SLAMF6 SLAMF7 SLC27A4 SLC39A14 SLC39A5 SLC4A1 SLIT2 SLITRK1 SLITRK2 SLITRK6 SLMAP SLURP1 SMAD1 SMOC1 SMOC2 SMPD1 SMPDL3A SNAP25 SNCA SNCG SNED1 SNX15 SNX18 SNX2 SNX9 SOD2 SOD3 SORBS1 SORCS2 SORT1 SOST SPAG1 SPARCL1 SPESP1 SPINK1 SPINK2 SPINK4 SPINK5 SPINK6 SPINK8 SPINT1 SPINT2 SPINT3 SPOCK1 SPON1 SPON2 SPRED2 SPRR3 SPRY2 SRP14 SSC4D ST13 ST3GAL1 ST6GAL1 ST8SIA1 STAB2 STX16 STX7 STX8 STXBP1 SUGP1 SULT2A1 SUMF1 SUMF2 SUOX SUSD1 SUSD2 SUSD4 SV2A SWAP70 SYAP1 SYTL4 TACSTD2 TAFA5 TALDO1 TANK TARBP2 TBC1D17 TBC1D23 TBCA TBCB TBCC TCL1A TCN1 TCN2 TCOF1 TCTN3 TDP1 TDRKH TEF TEK TEX101 TF TFF1 TFF2 TFF3 TFPI TFPI2 TFRC TG TGFA TGFB1 TGFB2 TGFBI TGFBR2 TGFBR3 TGM2 TGOLN2 THBD THBS2 THBS4 THOP1 THPO THSD1 THTPA THY1 TIE1 TIGAR TIGIT TIMD4 TIMM10 TIMP2 TIMP3 TIMP4 TINAGL1 TK1 TLR1 TLR3 TLR4 TMEM106A TMEM132A TMEM25 TMPRSS11D TMPRSS15 TMPRSS5 TNC TNF TNFAIP2 TNFAIP8 TNFRSF10B TNFRSF11A TNFRSF12A TNFRSF13B TNFRSF14 TNFRSF17 TNFRSF19 TNFRSF1A TNFRSF1B TNFRSF21 TNFRSF4 TNFRSF6B TNFRSF8 TNFRSF9 TNFSF10 TNFSF11 TNFSF12 TNFSF13 TNFSF14 TNFSF8 TNIP1 TNN TNR TNXB TOP2B TOR1AIP1 TP53 TP53I3 TPK1 TPMT TPPP3 TPR TPSAB1 TPSD1 TRDMT1 TREH TREM2 TRIM21 TRIM25 TRIM40 TRIM5 TRIM58 TSC22D1 TSPAN15 TSPAN8 TSPYL1 TST TTF2 TTR TWF2 TXN TXNDC15 TXNDC5 TXNDC9 TYMP TYRO3 TYRP1 UBE2L6 UBXN1 ULBP2 UMOD UPB1 UROD UROS USP28 USP8 UXS1 VAMP5 VAMP8 VASH1 VASN VAT1 VAV3 VCAM1 VCAN VCPKMT VEGFA VEGFB VEGFC VGF VIT VMO1 VNN2 VPS4B VSIG10L VSIG2 VSIR VSNL1 VSTM1 VSTM2L VTI1A VWA1 VWC2 VWC2L VWF WARS1 WASF1 WASF3 WASHC3 WFDC1 WFDC12 WFDC2 WFIKKN1 WFIKKN2 WIF1 WNT9A WWP2 XCL1 XRCC4 YES1 YJU2 YOD1 ZBP1 ZBTB16 ZFYVE19 ZP3 ZPR1
Column: Table1.xlsx-Table_S2-Unnamed_25

Paper: PMC11911470 (part 2 of 3)
